Paper: PMC12807473
Gene lists read by software from the paper's tables and supplementary files (Rummagene). Names were converted to human gene symbols, whatever the organism studied; row order is not kept.

Column: jci-136-195840-s155.pdf-1-Antibody_Target
Genes (13): ALKBH5, EZH2, FOXA1, FTO, METTL14, METTL3, VIRMA, WTAP, YTHDC1, YTHDC2, YTHDF1, YTHDF2, YTHDF3

Column: jci-136-195840-s155.pdf-3-Name
Genes (10): ANG, ASPH, CCNB1, GAPDH, METTL14, METTL3, PGRMC2, RAP1A, WTAP, YTHDF1

Column: jci-136-195840-s155.pdf-4-UBE2D3
Genes (11): ANG, ASPH, CCNB1, EEF2, EHF, HSPA8, METTL14, METTL3, PABPC1, SMARCA5, WTAP

Column: jci-136-195840-s159.xlsx-siYTHDF1_EPZ_ribo_overlap_gene-gene_id
Genes (67): AKAP3, ANAPC10, ANG, AP3S1, ARL13B, ASPH, ATG12, BUD31, CCDC15, CCDC47, CCNB1, CCT4, CHRAC1, COMMD2, CTNNAL1, DDX41, DEPDC1B, DNASE1, DYRK1A, FAM168B, FDX1, GCLC, GDPD1, GLT8D1, H2AC6, H4C11, LSM5, METTL5, MIA2, MKRN2, MRPL50, MRPS22, NGLY1, NR4A1, NUP62CL, OBI1, PGRMC2, PNLIPRP3, PSMD14, RAP1A, RMC1, RMDN3, RNMT, RPL37, RSL24D1, SAR1B, SASS6, SEC24B, SGTB, SLC7A2, SQOR, ST8SIA6, STRN, TK2, TMEM116, TMEM38B, TRNAU1AP, UBE2D3, UBQLN1, WEE1, XRCC4, XRCC6, ZBTB25, ZNF14, ZNF571, ZNF624, ZNF668

Column: jci-136-195840-s159.xlsx-siYTHDF1_EPZ_ribo_overlap_gene-gene_name
Genes (68): AKAP3, ANAPC10, ANG, AP3S1, ARL13B, ASPH, ATG12, BUD31, CCDC15, CCDC47, CCNB1, CCT4, CHRAC1, COMMD2, CTNNAL1, DDX41, DEPDC1B, DNASE1, DYRK1A, FAM168B, FDX1, GCLC, GDPD1, GLT8D1, H2AC6, H4C11, LSM5, METTL5, MIA2, MKRN2, MRPL50, MRPS22, NGLY1, NR4A1, NUP62CL, OBI1, PGRMC2, PNLIPRP3, PSMD14, RAP1A, RMC1, RMDN3, RNMT, RPL37, RSL24D1, SAR1B, SASS6, SEC24B, SGTB, SLC7A2, SQOR, ST8SIA6, STRN, TBCE, TK2, TMEM116, TMEM38B, TRNAU1AP, UBE2D3, UBQLN1, WEE1, XRCC4, XRCC6, ZBTB25, ZNF14, ZNF571, ZNF624, ZNF668

Column: jci-136-195840-s159.xlsx-overlap_genes_nanopore_m6a-gene_name
Genes (39): ANG, AP3S1, ASPH, ATG12, BUD31, CCDC47, CCNB1, CCT4, CHRAC1, COMMD2, CTNNAL1, DDX41, FAM168B, FDX1, GCLC, GLT8D1, H2AC6, LSM5, METTL5, MKRN2, MRPL50, MRPS22, NGLY1, PGRMC2, PSMD14, RAP1A, RMC1, RMDN3, RPL37, RSL24D1, SAR1B, SQOR, TBCE, TK2, TMEM38B, TRNAU1AP, UBE2D3, UBQLN1, XRCC6

Column: jci-136-195840-s159.xlsx-overlap_genes_merip-gene
Genes (14): ARL13B, ASPH, DYRK1A, GLT8D1, PGRMC2, RMDN3, RNMT, SEC24B, TK2, TRNAU1AP, UBE2D3, ZNF14, ZNF571, ZNF668

Column: jci-136-195840-s160.xlsx-Fig1K-Unnamed_0; jci-136-195840-s160.xlsx-FigS1E-Unnamed_0
Genes (5): EEF2, EHF, HSPA8, PABPC1, SMARCA5

Column: jci-136-195840-s160.xlsx-Fig4G-Unnamed_0
Genes (7): ANG, ASPH, CCNB1, GAPDH, PGRMC2, RAP1A, UBE2D3

Column: jci-136-195840-s160.xlsx-Fig4H-Unnamed_0; jci-136-195840-s160.xlsx-Fig4I-Unnamed_0
Genes (6): ANG, ASPH, CCNB1, PGRMC2, RAP1A, UBE2D3
